Source: Rummagene, which extracts columns of genes from supplementary tables. Genes are given as human symbols even where the study used another organism, and not in the table's order.

Genes (9): ATM, ATRIP, BRCA1, BRCA2, CHEK2, MSH2, PALB2, RAD51D, TP53
Column: po-9-e2500130.nxml-TABLE_3-Gene_Names

Paper: PMC12262130
